Paper: PMC12097571
Source: Rummagene, which extracts columns of genes from supplementary tables. Genes are given as human symbols even where the study used another organism, and not in the table's order.

Column: pone.0322335.s001.docx-0-Primer
Genes (7): BECN1, ATF4, DDIT3, MTOR, ULK1, ATG5, HSPA5
